Gene lists read by software from the paper's tables and supplementary files (Rummagene). Names were converted to human gene symbols, whatever the organism studied; row order is not kept.

Genes (5): SOX9 IGF2 EGR1 GAPDH COL2A1
Column: bb-2024-10487.nxml-Table_2-Gene

Paper: PMC11496872
